Paper: PMC12873131
Gene lists read by software from the paper's tables and supplementary files (Rummagene). Names were converted to human gene symbols, whatever the organism studied; row order is not kept.

Column: 41598_2026_34997_MOESM6_ESM.txt--Unnamed_0
Genes (11): ATF6, BTG1, CDKN1A, CLIC4, EIF1, EPB41L4A, HERPUD1, SLC3A2, SLC7A1, SLC7A11, SLC7A5

Column: 41598_2026_34997_MOESM8_ESM.csv--gene
Genes (7): ATF6, BTG1, EPB41L4A, HERPUD1, SLC3A2, SLC7A11, SLC7A5
